Paper: PMC8519939 (part 4 of 6)
Source: Rummagene, which extracts columns of genes from supplementary tables. Genes are given as human symbols even where the study used another organism, and not in the table's order.

Column: 41525_2021_248_MOESM5_ESM.xlsx-CSR_LATE_UP_V1_UP-Ensemble_gene_ID; 41525_2021_248_MOESM5_ESM.xlsx-CSR_LATE_UP_V1_UP-Gene_name
Caption: sets comprised of up- or down-regulated genes in Cluster 2, Cluster 3, and Cluster **4**  Supplementary Data 4
Genes (162): CXCL6 KIF22 LYAR ACTL6A TUBA3C FARSA MT1F MET EZH2 PREB CIAPIN1 GREM2 ZWINT AP1S2 IL7R TRIP13 CTPS1 FAM216A NMB SLC25A11 MYBL2 POLR3K LTBP2 UHRF1 MRAS HERC4 NUF2 BIRC5 PA2G4 CRISPLD2 FOXM1 KRT25 SMS PRMT5 KATNAL1 TEX30 TSPAN13 GINS3 KCNC4 VEGFC RAD18 HAT1 JPT1 ITGA6 PARP11 TPM2 DTYMK MBL2 IMP4 CDC7 DCTPP1 PAICS NETO2 UBE2C CCDC34 PSMD2 ILF2 DCBLD1 GTF3C6 CDK1 HAUS2 POLE3 EML1 CDH2 TAGLN3 CYP4B1 SNRPA1 TMEM130 RPF2 ALKBH7 HMGB1 LMNB2 DNAJB11 POLD1 SHCBP1 MCM3 RRM2 CDCA8 MYH1 EEF1E1 KISS1 MT1H NUDCD1 EXOSC9 UMPS COPS3 DRAP1 YEATS4 TOMM34 ZNF367 ZWILCH PPP5C SERPINB7 ARHGEF1 IGFBP3 S1PR1 SACK1D CHEK2 PRIM1 MT1B CXCL12 ELOC SAMD11 HIP1 KIFBP SRM PBK EIF5A CDC6 CBFB SSTR1 BEX1 CLSPN FANCA MAZ CCND3 TRPC3 TUBA4A MT2A SLC16A5 PSMD14 TIMP3 NUP88 SLF1 TUBG1 NOC2L ST3GAL4 KRT18 MMP3 TRPC4 EIF3B NKX2-1 PDLIM5 PSMC3 MTHFD1 NSG1 ASB6 MAPRE1 FKBP1A FARSB UTP18 GMNN SLC16A3 CKAP2 CASP2 NUDC HYPK TCF19 WSB2 ANLN NDC1 CMC2 YIPF3 TIMP1 FEN1 PGM2 AHSA1 MT1X MT1G PDCL3 GYS1 CDK5

Column: 41525_2021_248_MOESM5_ESM.xlsx-RB_DN_V1_UP-Ensemble_gene_ID; 41525_2021_248_MOESM5_ESM.xlsx-RB_DN_V1_UP-Gene_name
Caption: sets comprised of up- or down-regulated genes in Cluster 2, Cluster 3, and Cluster **4**  Supplementary Data 4
Genes (134): ARHGEF40 DCXR IL36RN PRIM1 PCBP2 OVOL2 ID1 MMGT1 PRKCE HES1 TMEM54 SIRAL2 TPRA1 NOXO1 GRB7 POLE2 LAGE3 RAD51C PLXNB2 SLC7A7 SLC25A42 SULF2 DNASE1L1 MCM6 PCNA MSH6 DDIT4L CCDC88C PLA2G6 MAN1B1 SIVA1 MCM7 PMS2 RFC3 CIBAR1 PMM1 DGLUCY PRKAB1 CLN6 ADISSP RRM2 TYRP1 SLC35B2 NUMBL NME4 AHCY CTC1 PEX11B SLC24A1 ZSCAN22 BTG2 ADA MRPL49 RPA1 MCMBP TKFC EI24 FAM216A ALPK3 GRM8 HAT1 ZW10 LCMT1 SPICE1 GANC NXT1 GNB1L RAD54L DUOXA1 MRPL45 ZFP30 SNAP25 VPS16 GAB3 CYSRT1 PALMD ST3GAL4 SPOCK1 HEY2 PLEKHA6 UBE2T DCT PPM1M TUBG1 EPHX1 IER2 ZBTB8A MDM2 UCK1 CCNE2 NUDT5 DSN1 HEATR5B MRE11 SMARCA1 POLD4 SFRP1 IFT27 TGM1 STUB1 ADGRE1 CRIP2 TIPIN CTDSP1 COPRS DNA2 AAAS NANS FBP1 GCLM TNFSF9 FXYD6 BBC3 DNAJC9 BAZ1B THRA PKHD1 DNMT1 TIMELESS MYC CCNE1 TNFRSF18 PCDH10 TTI1 STMN1 SLBP PDXP MANSC1 SLC2A8 LYNX1 ACOX3 SLC2A9 ARTN MAPK13

Column: 41525_2021_248_MOESM5_ESM.xlsx-EIF4E_UP-Ensemble_gene_ID; 41525_2021_248_MOESM5_ESM.xlsx-EIF4E_UP-Gene_name
Caption: sets comprised of up- or down-regulated genes in Cluster 2, Cluster 3, and Cluster **4**  Supplementary Data 4
Genes (98): TUFM FBXL13 PHYKPL LST1 KCNC2 ZNRD2 RIPOR3 PTS DNPH1 NEGR1 MRPS35 CCDC187 STPG2 TST DXO ISOC2 UCHL3 TAF11 UROS NTPCR AHSA1 FABP7 PPCS RGS3 GTF2H5 SNTB1 ATP8B3 JOSD1 IL18 MAP2K3 METTL1 CACNB3 UBL4A CFHR1 PNO1 CNTN4 GEMIN6 SRXN1 FETUB FKBP1B PMM2 MRPL17 MTX2 MAPK8IP1 ACYP1 RSAD1 NPM3 MRPL30 MYH6 SLC25A30 HAUS7 LAMC3 FN3KRP TP53I11 SNX8 MON1A PEX39 KLF8 ZBED2 CHCHD1 ATP5MF ANKRD16 PFDN2 NOP16 PRSS1 CKMT2 CARTPT TAX1BP3 EIF4A3 NKX2-8 DNAJB5 MS4A1 FOXD2 UBFD1 NDRG1 FBXO4 TMEM11 CAMK2N2 SNRNP25 PAGR1 FAM117A OSBPL10 MDH2 BOLA1 IDH1 ITPK1 TMEM230 BMP3 NUDCD2 ZNF576 DPY30 VPS28 TALDO1 DEDD VIPR2 C8orf33 UQCC4 VPS72

Column: 41525_2021_248_MOESM5_ESM.xlsx-RB_P107_DN_V1_UP-Ensemble_gene_ID; 41525_2021_248_MOESM5_ESM.xlsx-RB_P107_DN_V1_UP-Gene_name
Caption: sets comprised of up- or down-regulated genes in Cluster 2, Cluster 3, and Cluster **4**  Supplementary Data 4
Genes (138): NCAPD2 KIF4A DHFR ORC6 TCFL5 TYRP1 COX6B2 FKBP10 MRGPRF DNA2 PAQR4 CDH2 RHEBL1 COL6A2 CDK2 SRPX2 NXT1 BLVRB MAD2L1 VEGFB TRPM1 RPA2 COL1A1 SLBP POLE PCNA CHAF1B COL1A2 RPA3 INCENP TUBG1 UBR7 RFC3 CCNE1 NAA40 FEN1 COL6A1 MCM7 CES5A GMNN CCNE2 MCM2 STMN1 RPA1 POLE2 HAUS8 TMEM94 ANAPC11 TCF19 GSTM2 TEK POLD1 LCK BICC1 DCLRE1A FANCL HEXD WDHD1 RRM1 SAMD10 H1-10 FBLN2 E2F8 SPIRE2 FBN1 CDKN1C LYPD1 FBLN5 GTSE1 HMCES NRM PRIM1 NSMCE2 EFS CDC45 MFGE8 SI ABAT RPL39L PTMA S100A4 EDN2 CD81 RRM2 COL16A1 TMEM45B CD248 FANCA CDH11 WDR90 PCOLCE PML PIDD1 MCM6 CCNF TSSC4 HMGN2 SYCE2 LGALS3BP KCNA1 CENPH DUSP1 PRIM2 DCT MCM5 BGN RFC5 H2AZ2 PRC1 RBPMS2 TMEM119 BEX2 SERPINF1 ETHE1 NELFE ACTG2 COL5A1 GINS4 E2F1 DNAJC9 FSTL1 LOXL1 IPO9 SLIT3 NCAPH RFC2 ASF1B SIVA1 DYNLT1 CENPK SNCG LIG1 PRDX4 CDC25B CA2 TRPV2 TAGLN KHDRBS3

Column: 41525_2021_248_MOESM5_ESM.xlsx-TBK1_DN_48HRS_DN-Ensemble_gene_ID; 41525_2021_248_MOESM5_ESM.xlsx-TBK1_DN_48HRS_DN-Gene_name
Caption: sets comprised of up- or down-regulated genes in Cluster 2, Cluster 3, and Cluster **4**  Supplementary Data 4
Genes (50): ATP6V1D CPNE3 EGF PAFAH1B3 PPOX IL13RA1 DCK PDGFA RAD51C BIRC2 CRYZ PLEKHJ1 BPHL ATG3 DLD H2AZ2 ST3GAL5 GALE TRIB3 RGS2 MSRA PSMB8 ITGB1BP1 AKAP8 DUSP22 COL4A1 INPP4B ANKRD10 DUSP4 IER3 PDHX MAPK9 ABCF1 BCL2 COASY TERF2IP GNA15 TOR1A RALA HSPA1A UFM1 GTF2A2 CDK1 CTNNAL1 STX1A RALB BIRC5 PRKCQ BLTP2 XBP1

Column: 41525_2021_248_MOESM5_ESM.xlsx-GCNP_SHH_UP_LATE_V1_UP-Ensemble_gene_ID
Caption: sets comprised of up- or down-regulated genes in Cluster 2, Cluster 3, and Cluster **4**  Supplementary Data 4
Genes (178): SFRP1 P2RY2 IVNS1ABP MUC1 PTPRC CHP1 GFM2 CDC25A GBP2 MPHOSPH10 PTPRCAP CASP4 COPB1 PSME4 SDC2 NR5A2 DES DLGAP5 SPOP SSX2IP VPS4B TNFSF10 FBXO11 LOXL2 CD80 E2F8 MATR3 PFDN6 NPTX1 SRSF1 ABCE1 FANCM LRRC23 RYK CD5 SLTM VCAN SIX4 SYT4 CHEK1 TARDBP MBD2 CDK1 LARP7 CLCN5 AURKB C1orf174 COX7B DDX39A MYB SQOR POLRMT CLIP4 NECTIN2 CD6 TM9SF3 KRTAP6-3 FANCC SACM1L BOK TOP2B SLC29A1 DIDO1 POLA2 HSPB2 SLC12A1 RRM2 FRMD6 NAA15 SERPINB9 AFG2A EIF2A ATAD2B EIF3A NPAS1 RLIM CCND2 TMOD3 HNF1A USP39 ZMYM6 DDX3X SLC23A2 XPO1 ELOVL2 LOC102723553 PTCD3 TK1 PBDC1 FMR1NB DNM1L CDCA7 NTMT1 INCENP YTHDF3 UFD1 NUSAP1 IGF2 TNFSF11 PCNT MCM10 RRM1 HIGD1A MAP3K7 SMC2 PLK2 SARDH MIOS CKS2 MCM5 THOP1 PAN2 STRN3 LUC7L3 PLEKHA7 GNL3 DCAF1 CASD1 SGO1 UNG MAGOH LLGL2 TIMM8A SOCS2 ELAVL2 GART ZKSCAN1 CREM ARL5A PIK3CA MRPL18 CCR2 AARD MDN1 CFDP1 TOP2A CLIC4 PSMC3IP MRTO4 NAA30 CDC25C ARIH1 YWHAE MOB1A SINHCAF MCM6 PRC1 ZNF638 GALNT3 METAP1 KIF2C IDH2 CUL4A KIFC1 NKX2-2 TRIP13 NOP56 SLC7A6 LBR TEAD3 NXF1 RAG2 MIS18BP1 AURKA COIL SMC4 NPM1 FTSJ3 PCSK2 SRSF10 FOXA1 PHTF2 LEFTY1 LIG1 MCM4 CYP4B1 SMIM20 ZFX

Column: 41525_2021_248_MOESM5_ESM.xlsx-GCNP_SHH_UP_LATE_V1_UP-Gene_name
Caption: sets comprised of up- or down-regulated genes in Cluster 2, Cluster 3, and Cluster **4**  Supplementary Data 4
Genes (178): FMR1NB CASD1 HIGD1A TARDBP CREM SYT4 MAP3K7 PIK3CA UFD1 AURKA SLC29A1 TM9SF3 SFRP1 FRMD6 LLGL2 MOB1A SERPINB9 XPO1 SLC23A2 DIDO1 CD5 PSME4 FBXO11 EIF3A NECTIN2 GNL3 GART SLC7A6 SGO1 SRSF1 FANCC IGF2 PHTF2 C1orf174 IVNS1ABP IDH2 FANCM NPAS1 METAP1 PTPRC MPHOSPH10 SDC2 NTMT1 COIL POLRMT FOXA1 CKS2 VPS4B DES TIMM8A AARD CASP4 THOP1 CCR2 NUSAP1 INCENP LEFTY1 ELOVL2 MAGOH PTPRCAP MUC1 CLCN5 EIF2A SMIM20 MBD2 CD80 MIS18BP1 NKX2-2 PBDC1 HNF1A CYP4B1 CHP1 PTCD3 ZFX AFG2A SACM1L DLGAP5 SPOP CDC25A BOK PAN2 LBR RAG2 DDX3X GBP2 TK1 LUC7L3 VCAN GALNT3 SLTM NAA15 CFDP1 SMC2 ARIH1 MCM4 PFDN6 HSPB2 TNFSF10 DNM1L LRRC23 TRIP13 SLC12A1 NAA30 CDK1 RYK SIX4 NPTX1 PSMC3IP SOCS2 TNFSF11 CUL4A SARDH MCM10 TMOD3 STRN3 SQOR KRTAP6-3 ARL5A MYB NOP56 NR5A2 AURKB SSX2IP ASB3 MRTO4 RRM1 CCND2 PCNT TOP2B MATR3 POLA2 PCSK2 CDC25C CLIP4 ZKSCAN1 FTSJ3 DDX39A DCAF1 MCM5 YWHAE KIFC1 GFM2 E2F8 USP39 CDCA7 TEAD3 PRC1 P2RY2 MCM6 SRSF10 SMC4 ZMYM6 RLIM COPB1 ZNF638 LOXL2 LIG1 CD6 ABCE1 RRM2 PLEKHA7 TOP2A UNG MIOS PLK2 KIF2C CLIC4 CHEK1 ATAD2B MDN1 MRPL18 SINHCAF LARP7 COX7B ELAVL2 YTHDF3 NPM1 NXF1

Column: 41525_2021_248_MOESM5_ESM.xlsx-RPS14_DN_V1_DN-Ensemble_gene_ID; 41525_2021_248_MOESM5_ESM.xlsx-RPS14_DN_V1_DN-Gene_name
Caption: sets comprised of up- or down-regulated genes in Cluster 2, Cluster 3, and Cluster **4**  Supplementary Data 4
Genes (182): CHAC1 KIF15 INCENP ARHGAP11A SRR ATAD2 KIF23 PC DEPDC1 KANK2 RGS5 PBK SLC25A21 DYRK3 SLC43A1 RASIP1 ZC2HC1C CRMP1 NMU GTF2H4 COBLL1 B3GALNT1 SRM ORC1 EYA3 PRC1 PCOLCE BCAT1 ID1 MTPAP CDR2 CRISP2 REPS2 DOCK9 NUP155 KRT13 DDN ZNHIT2 TSPO2 RPUSD2 BYSL APOBEC3A EXO1 CD320 SLC29A1 ART4 EIF2B3 STMN2 BAG3 NID2 DLGAP5 SLC29A2 KIF2C TMSB15A MCM10 EPCAM ERCC6L AOC2 C14orf132 FZD5 KCTD20 TUBB2B CCNB2 FICD EPB41 SUV39H2 IL7 VARS1 MDM4 RPS28 PRMT3 SPHK1 CBS ALAD GEMIN4 FBXO5 AGFG2 TUBGCP4 LARS2 USP5 SRD5A3 PYCR1 SPTB ENG KLHL7 MIPEP ASNS THEM6 TRIM29 MCM5 MACROD1 MAMLD1 MYO19 CDCA3 MYH10 HMGN5 STEAP3 LGR4 GLRA2 DBH NCAPH GATC ZNF74 TK1 RAP1GAP COLEC11 ELMO3 GPATCH4 TUBB2A BAG2 TPRA1 SHMT1 ZWILCH CAD MYOC S100A3 LRRC20 MSH2 TLX2 GSTA4 SIRT4 CHST5 NEFH CDC20 GUF1 TGM2 ADD2 GCDH LLPH NDC1 NLE1 CNN3 MRTO4 POLR1F ECT2 GINS2 DNAJA4 CA3 PCSK7 MYLIP MKI67 CDC6 E2F8 RRS1 MYBL2 CLCN4 APOOL SH3TC2 MRPS2 IPO4 ESPL1 CENPE PES1 IL15RA TFAP2B ACKR1 PKLR KIF5A TLN2 GAL PSAT1 TUBG1 CYBRD1 SLC31A1 ADGRA3 ISOC2 POLD1 ZNRD2 AGAP1 NOC3L MANEA PCK1 FASTKD4 MRPL12 SLC6A8 ATP1B2 HGH1 TRIP13 PLK1 EMP2 KIF20A ERCC2

Column: 41525_2021_248_MOESM5_ESM.xlsx-E2F1_UP_V1_UP-Ensemble_gene_ID
Caption: sets comprised of up- or down-regulated genes in Cluster 2, Cluster 3, and Cluster **4**  Supplementary Data 4
Genes (187): PIP4K2A ELAVL1 STIL TRAF3 FRAT2 ZSWIM7 NDUFAF4 MAP3K3 RBM22 HDGFL2 DNAJC2 TYRO3 WRN ENTR1 SIRPA HSPBP1 USP10 VPREB3 CRYZ TK1 TLE4 UBE2T BRCA2 ERCC2 PIGA BOK UBR2 SGO1 SPEF1 ACTN3 WBP11 TPM2 FEN1 ARHGAP39 PARP1 LPIN2 DDX46 RDH13 EVL KIF2A MAPK14 TLX2 GPN2 NHERF1 PRM1 BUB1 MPG MED20 PKP4 UBN1 TBP DBF4 PLK4 MELTF ADA E2F3 USP39 DCTPP1 CDR2L ITSN1 CASP7 DRC1 DNAJC21 HMGB3 NOCT ARHGAP8 NOP56 ADIPOR2 DLX1 FMNL3 BCL2 SINHCAF SHBG NCAPH NAB1 RBM15 THOP1 EIF6 TFAM CHEK1 RHBDL3 EFNB2 RELL1 SLC7A1 MCM10 RND2 MTSS2 TPD52 CNOT7 KRT72 RRM1 INO80E LARP4B PSME3 DNA2 CLN6 SRSF4 BOLA3 CNIH2 FANCM UQCC1 AGO2 PARP16 PBX3 RB1 SOCS2 PAIP2B PITPNM1 CSTF2 UCK2 IVNS1ABP PRADC1 TINF2 VEGFA INO80C PPM1M CMA1 CHAF1B TYMS CDK5R1 FNBP1 DLGAP5 MCM4 SSX2IP AURKB PRIM2 KPNA1 VPS37B SMC2 MAP3K11 PACS1 EZH2 HSPB2 ATP5F1D WDHD1 GATA6 CAPRIN2 UPK2 SLBP GPR19 MSH3 ARHGEF1 ZFPM1 PRC1 USF2 SMAD1 MASP1 HPF1 MRPL46 TAF6 PTPRU KLHL21 DCAF1 CYBA NUP43 ARF3 CDV3 PHF12 PIM1 E2F8 KIFC1 TAF9 GSDME NOLC1 HES1 RRP1B TOP2A GRSF1 GRWD1 POLA2 SLC20A1 ELANE CAD DMBT1 KANK3 MXI1 GUF1 DDB1 ART3 SLC35E1 NASP KPNA3 PTPN21 ERMP1 TRNT1 ADCY6 LMNB1

Column: 41525_2021_248_MOESM5_ESM.xlsx-E2F1_UP_V1_UP-Gene_name
Caption: sets comprised of up- or down-regulated genes in Cluster 2, Cluster 3, and Cluster **4**  Supplementary Data 4
Genes (188): PIP4K2A PSME3 NASP SLC20A1 KRT72 MPG CDR2L DLGAP5 EIF6 RRM1 WRN MXI1 CMA1 DRC1 KIFC1 RDH13 SLC35E1 SHBG SLBP BRCA2 BCL2 RHBDL3 MSH3 SSX2IP HDGFL2 RRP1B LARP4B NOP56 WDHD1 SMC2 THOP1 PRADC1 FRAT2 DNAJC2 MAP3K3 UBN1 UBR2 TAF9 PKP4 TK1 USF2 ARF3 LMNB1 FMNL3 NHERF1 PTPRU DNA2 ZSWIM7 MTSS2 MAP3K11 MCM10 MELTF PRM1 E2F3 MAPK14 ADCY6 HPF1 DDB1 TPM2 FANCM GRSF1 DCAF1 MED20 INO80E ACTN3 SINHCAF USP39 DDX46 INO80C LPIN2 UCK2 TINF2 USP10 CNOT7 NBL1 ZFPM1 PARP1 GSDME SGO1 PLK4 ARHGAP8 CNIH2 EFNB2 SPEF1 VPREB3 NOCT TLX2 TFAM UBE2T PIM1 PTPN21 NOLC1 ELAVL1 KLHL21 RB1 E2F8 TRAF3 PPM1M CYBA MASP1 TOP2A CDV3 CSTF2 CASP7 KPNA1 KIF2A ARHGAP39 HES1 AGO2 ERCC2 NCAPH EZH2 IVNS1ABP CLN6 TYMS CAPRIN2 BOK TPD52 ERMP1 RND2 TLE4 FEN1 SMAD1 ADIPOR2 SOCS2 ADA CDK5R1 MCM4 GUF1 KPNA3 BUB1 POLA2 PITPNM1 DCTPP1 PAIP2B CAD PHF12 UPK2 EVL VPS37B STIL HMGB3 BOLA3 SLC7A1 ENTR1 PARP16 ARHGEF1 ITSN1 PBX3 FNBP1 CRYZ HSPB2 UQCC1 VEGFA TBP AURKB ART3 DNAJC21 NAB1 GATA6 KANK3 GRWD1 PIGA TRNT1 PRIM2 GPN2 ELANE HSPBP1 NDUFAF4 DBF4 RBM22 SIRPA RBM15 PRC1 NUP43 PACS1 CHEK1 CHAF1B MRPL46 WBP11 DMBT1 TAF6 SRSF4 TYRO3 ATP5F1D DLX1 GPR19 RELL1

Column: 41525_2021_248_MOESM5_ESM.xlsx-RB_P130_DN_V1_UP-Ensemble_gene_ID; 41525_2021_248_MOESM5_ESM.xlsx-RB_P130_DN_V1_UP-Gene_name
Caption: sets comprised of up- or down-regulated genes in Cluster 2, Cluster 3, and Cluster **4**  Supplementary Data 4
Genes (127): AQP5 GREM2 NPPB AVP CARD19 SULT1B1 ERG CDC7 CHCHD6 RAD51D FOXI1 NSMCE1 LITAF WNT2B RENBP RASGRF1 CRTAC1 SEMA6B SNTA1 KIF22 SLC29A1 PIMREG RUVBL2 ATP2A3 ENKD1 ICA1 CDK1 PPP1R15B GLIS2 ANAPC5 SEMA5B ORC1 SGSM3 CCNB2 RGS16 PCSK5 ALK DCTPP1 POLD2 KIF20A GC UBE2C USP13 GFER EFTUD2 HMGA2 ABCG4 SNRPB CRLF1 FST ELOF1 PDZK1 TAL2 SELENOH NXNL1 PIWIL1 VSIG2 RASD1 TK1 SDF2L1 TRAF4 SLC43A3 CACNG4 EXOSC2 ZBTB17 CMTM7 FGF10 SNN PARS2 SLC7A9 COL11A2 MRAS RASA4 BIRC5 NKX2-8 AURKB TWIST2 EIF1B TINAG CHCHD7 MYOZ2 IER3 NKD2 QTRT1 ZBTB12 HYAL3 RIPK3 RABEPK ATP2A1 CYBA SLC13A2 STAT5B SLC11A1 MIGA2 TRAF2 GRTP1 POLR2I HINT1 SIM1 LSM4 ART1 CUEDC2 RSPH9 CRB3 RACGAP1 RGL3 SPATA13 STMN3 FAM220A AURKA KAZN B4GALT4 FADS2 COQ8A SLC22A3 GPN3 MYLK CASP7 MBD3 TEAD1 MYG1 SIM2 ZNF428 RHOJ OXLD1 PF4 FAM187A

Column: 41525_2021_248_MOESM5_ESM.xlsx-GCNP_SHH_UP_EARLY_V1_UP-Ensemble_gene_ID; 41525_2021_248_MOESM5_ESM.xlsx-GCNP_SHH_UP_EARLY_V1_UP-Gene_name
Caption: sets comprised of up- or down-regulated genes in Cluster 2, Cluster 3, and Cluster **4**  Supplementary Data 4
Genes (168): CKS2 NABP1 RLIM MRE11 CYP2C9 FOXK1 VHL RRM1 REG1A INTS7 CCNJ AURKB MCM10 TOP2A CD55 FEN1 CSF1 NR0B1 UPF3B MBTD1 LARP7 LUC7L3 RNF103 IRF5 LUC7L2 FNBP4 FAM220A CLCN6 ABCB10 HDGFL1 CDC23 ANKRD13C GNL3 RBBP6 E2F3 SHE MBL2 NAP1L1 TIA1 IRF6 UBE2T PARG KRT26 ARHGAP8 KCNJ4 ANLN RGCC TYMS RHPN2 NUP107 TOP2B UQCC1 SNAPC2 PDS5B STRN3 CXorf38 ELOVL2 VPS4B FBXO45 DCAF1 SRSF10 OXNAD1 XPO1 MYT1L ADAMTS1 SEH1L SLC35E1 BEX4 ICAM5 NTHL1 RIMKLB AURKA NCAM2 TNNC2 E2F8 DCPS DHODH PRC1 ZZZ3 PPP1CB EPB41L4B PRMT9 SPDL1 NVL MSH6 MLLT10 POLA2 KRTAP6-3 ARHGEF1 MTA1 OVGP1 DHFR ATL2 SEC62 KIF1A OXSM MRPL9 FCGRT TNPO1 SHC1 STAG2 MT4 FIP1L1 MCM5 FTSJ3 CD2BP2 PHTF2 AZIN1 CHEK1 ARL5A RETN DARS1 CLIP4 PUM2 SOX10 MCM6 KBTBD7 JMJD8 ADCY6 MYB BCKDHA RUNX1T1 LOXL2 LATS1 SMC2 PLCG2 TINF2 MPDZ DIO1 SRSF1 MRPL50 FOSL1 STYX RYK DNAJC3 AFF4 CR2 FNTB NEK9 MAPK14 COX7B KIF4A RC3H2 MATR3 CD276 GTF2H1 HMGCL ATF1 GPATCH2 SDC3 TMPRSS2 TBP DOLPP1 SLC23A2 LBR TRAIP KIFC1 SLC27A1 TSHB SGO1 KIAA2013 MAN1A1 KIF1B CNOT2 GGPS1 RBM39 STAT5A RPL39L

Column: 41525_2021_248_MOESM5_ESM.xlsx-RB_P107_DN_V1_DN-Ensemble_gene_ID; 41525_2021_248_MOESM5_ESM.xlsx-RB_P107_DN_V1_DN-Gene_name
Caption: sets comprised of up- or down-regulated genes in Cluster 2, Cluster 3, and Cluster **4**  Supplementary Data 4
Genes (126): CXCL12 S100A8 GPR15LG PRND LAS1L ANXA1 GLRX POMP S100A16 PLK3 ANXA4 CHAC1 DYNLL1 SCD POR RSRC1 TPRG1L NSUN2 KRT79 NIPSNAP1 POLR1E COA5 SAR1B BLCAP BSDC1 UBE2G2 CRABP2 ACADVL S100A9 DENND11 GSTA4 STAT6 EFL1 EIF3C CBR4 RARS1 SLPI RBM8A NFE2L2 AP3D1 SLIRP MBNL3 PTPN9 NFE2L1 PTPRE TARS1 TLR2 ARPC1B NARS1 NME7 ACP5 POLR3G BDH1 IARS1 RHOU PEX3 PPBP PMM2 GNG12 SRI TXN2 MYO1D PINX1 DAD1 HSD17B12 ELOVL6 PIK3R4 UBE3B CTSL EDN1 TDRD7 GJB2 PRSS12 UNC119B COG6 C3orf70 NUCB2 GBE1 SIGMAR1 GUCA2A LACTB2 H2BC4 RDH11 MOGS BCCIP LPAR3 TXNRD3 UROS LPGAT1 IDNK COQ9 UBA5 PPA2 DDIT4 HSPH1 APTX PANK1 BIN3 NMI MTRES1 STX7 ELOVL1 CCDC90B PGD LPCAT3 PEX19 PAFAH1B3 ARL1 RNF25 PHF8 PDCD6 GALNT11 AARS1 AKAP9 NRBP1 ERCC3 TMA16 COASY SYTL1 SPG11 PLEKHA7 CLIP4 DGAT1 HIGD2A CAP1 AIMP1

Column: 41525_2021_248_MOESM5_ESM.xlsx-MTOR_UP_V1_UP-Ensemble_gene_ID; 41525_2021_248_MOESM5_ESM.xlsx-MTOR_UP_V1_UP-Gene_name
Caption: sets comprised of up- or down-regulated genes in Cluster 2, Cluster 3, and Cluster **4**  Supplementary Data 4
Genes (167): TMEM53 UBE2C DLG4 PRKCA ZNF518B HTT KIF9 LIPG LDHC HELLS H2BC14 ELF5 PCDHB5 TIPIN IL27RA RGS11 LSS AP2B1 NABP1 DHCR7 KCNK4 TMEM106A MGARP CYP26A1 MAK CDH17 PREP CDK1 IDH3A CDKN2B ADORA2B BID IFI35 INTS3 KCNE3 OAS2 PPAN HSD17B13 SP100 C9 NKAIN1 NSDHL HSPE1 GSS IFIT1 GSDME CYP51A1 ABCA2 JPT1 MTHFD1 TPH1 PSAT1 ALPK2 SPRR1A BDH1 PCYT2 GGACT COMTD1 TFRC BST2 CDC20 ERN1 TARS2 SLC22A7 FTMT GCH1 RD3 USP18 MCM6 EEF1E1 LGALS3 SMTNL1 IDI1 GSDMC GABRG2 ATXN7L1 HMGCS1 IGLL1 FAM131A ADRA1B CCAR2 STMN1 SC5D GPX2 PDK1 CCL5 FNDC7 LTV1 CTRB1 MSX2 TG SCGB3A2 TMEM40 MSMO1 SLC2A1 TMPRSS4 ALDOC CMBL CPPED1 DHCR24 ISYNA1 H6PD FGFBP1 BACH2 TCF19 ATF3 SEPTIN9 LDLR SERPINB5 CMA1 MS4A7 MYO7B TNFRSF12A COQ4 PLAT PCNA S100A14 RETREG3 IFIT2 PFKP CD300LD FDFT1 FAM3B HMOX1 FOXI1 ASB11 PTPN14 VIP NIPSNAP3A ANKRD33 COA7 LYPD8 HIVEP3 CCDC86 FABP5 TRMT5 SQLE TESC SIGLEC1 PAFAH2 IFI30 RCOR2 STARD4 IL18RAP BLK TMEM97 FDPS GSDMA NTSR1 PYGL DBF4 RIOX2 RANBP9 MRTFB NQO2 MCM5 CAPN12 SLC41A3 NEIL3 APOOL PRAF2 UHRF1 DUOXA1 RRM2 ADRA2B KRABD3 STEAP1

Column: 41525_2021_248_MOESM5_ESM.xlsx-ERBB2_UP_V1_DN-Ensemble_gene_ID; 41525_2021_248_MOESM5_ESM.xlsx-ERBB2_UP_V1_DN-Gene_name
Caption: sets comprised of up- or down-regulated genes in Cluster 2, Cluster 3, and Cluster **4**  Supplementary Data 4
Genes (197): EHBP1 CBR4 TVP23B RAD54B FOLR1 UBA6 CALB2 MYC ARMCX5 ZNF430 DLC1 SMAD7 LPGAT1 FASTKD1 IGF1R TAF1D MRPL19 RANBP6 RMI1 MGP POLI AGL IFIT1 MATN2 IFI27 ZNF84 ASS1 MTIF2 TRMT61B PSPH GULP1 EIF2S3 BMERB1 RHOBTB3 CUL5 MSH2 CCDC59 IFIH1 PDZK1 STK17A FBXO5 INPP5F KANK1 ID2 ZCCHC2 ACTR6 CHD1 IFI6 ICE1 SLC26A2 RPAP3 CAV1 RPRD1A ASCL1 ANKRD12 HIRA AASDHPPT RECQL NRIP1 GFRA1 XK GPER1 WIPF1 FAM216A DNAJB14 TFPI2 ERI2 MPDZ ARMCX1 KIF5C PLA2G12A CETN3 HSPB8 PRKAR2B ZBTB10 TMED5 CPOX MED17 AOPEP HSPA13 BCL2 CLIC3 DEPDC1 USP16 LIN7C FLNB ZNF43 DBF4 PEG10 CCN5 STIL MSMB NPY1R BTG3 GOLGA8A CENPE RASGRP1 ITPRID2 DDX60 IFT57 RTCA ZNF107 RBBP8 TOPBP1 BRWD1 MTCL1 SMC3 HSPA4L SLC6A14 TTK NCAPG MYBL1 KRR1 GREB1 MAD2L1 RRP15 IFI44 IAPP ANXA3 NMRK1 PTBP2 CEBPZ NOL8 PUS1 EMC2 RRN3 IFIT5 FKTN ARHGAP29 IRF7 PRELID3B SMARCA5 RAB31 PMAIP1 RIGI MAP4K3 OAS1 ADAM9 GOLGA4 PAK1IP1 HS2ST1 WDR43 ZBTB11 NOC3L RIF1 ZNF267 LAMB1 RNF138 TAF2 CASP6 LTN1 COL9A3 IRS1 RALGAPA1 KCTD3 ATP8B1 SLC7A2 MBNL2 PRMT3 RAD51AP1 AIRIM C2CD5 HAUS3 NAA15 NRCAM BST2 ABLIM1 HERC6 TM4SF1 JAK2 PLK4 LRIG1 ALG13 EGR3 TCN1 RMC1 MYB MTERF3 KLF10 ATF1 DTL ADD3 NPEPPS OAS2 ECT2 FHL2 ATR SSB DCPH1 GNL2 AMIGO2 MARCHF7 TTC39A SS18 CYP26B1 TIAM1 IFI44L

Column: 41525_2021_248_MOESM5_ESM.xlsx-SNF5_DN_V1_UP-Ensemble_gene_ID; 41525_2021_248_MOESM5_ESM.xlsx-SNF5_DN_V1_UP-Gene_name
Caption: sets comprised of up- or down-regulated genes in Cluster 2, Cluster 3, and Cluster **4**  Supplementary Data 4
Genes (171): PSMB8 MSX1 SPI1 WAS PIGP TMEM267 HAPLN2 DDX3X RBL1 GABRQ KCNJ10 LGR5 MEDAG VAMP5 PPP4C CXCL8 CX3CR1 LMO2 DLK1 PRRX2 SLC2A3 GTF3A DHRS1 ABI3BP SFRP2 ENPP3 FABP7 APOD COPS4 ATP1B1 HLA-F DARS1 SRPX CXCL10 PLCE1 CD53 IARS1 ITGB2 FBLN1 SEMA4D APOE LGALS3BP IER5L HAT1 SP110 MCM5 CAVIN3 PSMD8 LIX1 SOSTDC1 C3AR1 CCL3 GTF2A1 ZNFX1 TERF1 CSF1R PITPNB SOX2 GBP1 ISG20 IFIT2 OLIG1 AQP5 ZMYND19 RABAC1 MLF2 FDPS NCAN SLC1A5 RCC1 FYB1 OASL ASS1 PLD4 NDE1 LY86 COL15A1 DCAKD USP15 EGFL6 ANPEP MEST PNN BUB1 HJURP C1R LRP5 LAMB2 TMEM106A TREX1 SCG2 ABHD14A IFIT1 FBXO6 ELN EGR2 POFUT2 CKAP2 GRK6 STOML2 RNF13 PLEK C1QTNF3 FMOD MYH1 ABCE1 AIF1 CD68 PRPS1 SLC6A6 UBE2C CHD9 CDO1 SMAD2 CXCR4 PLD3 FNDC1 CD9 VPS50 HLA-A KIF20A LCP1 TAPBP EWSR1 MYH2 GALC CD48 AURKB CORO1C CD109 GBP6 C1S FNBP1 EVL ME2 DENND4C CFP EVI2A NCAPG2 LHX2 TGFB3 NRROS CD52 DTL MMP14 OTULINL COL26A1 ADI1 TIPIN RIPOR2 TAP2 PPIL2 INPP5B PTPRC LSM2 ACTL6A CD93 MT3 PSMB9 FGF18 ARMH4 BACC1 DDX3Y KLHL42 MS4A4A C1QC CIP2A MRTFA AGTR2 GOT1 ZWILCH

Column: 41525_2021_248_MOESM5_ESM.xlsx-KRAS_600_LUNG_BREAST_UP_V1_DN-Ensemble_gene_ID
Caption: sets comprised of up- or down-regulated genes in Cluster 2, Cluster 3, and Cluster **4**  Supplementary Data 4
Genes (190): UGT2A3 KRT1 MTNAP1 IL12RB2 LGALS9 RAMP3 ADGRE1 KIF25 COL5A2 NCR3 CD36 NEIL1 NPY4R SCN10A PDE3A PIK3C2B CPB1 MMP28 TSBP1 P2RX1 FLT1 OLFML2A GALNT8 NYNRIN TRIM9 MYL9 SPTBN2 SPAG11A RBM17 AKAP6 DPT WHRN DTNB AMBN ADAMTS20 CLCA2 TMT1A S100A7 CD6 TYRP1 PROM1 KCNMB1 UPK3B S100A12 SERPINB3 IFT140 MYH7 NINJ1 CIITA VPS50 TRMT9B HCN2 KRT38 CXCL14 PCDHB1 EPB41L4A PRDM12 ACKR3 CNTLN SLC12A3 MAML3 NTF3 CALML3 PTGFR CRYAB H3C1 FGF1 SLC30A3 TGM1 ADD2 DPYS APOB KCNMB2 ANKRD1 MMP27 MEGF8 CXCR1 DEFB1 SLC6A9 MAST3 ATP6V1B1 KRT16 IVL PLXND1 GAMT PROC ALOX12B APC2 DTX2 GLYAT TSHB AKR1B10 CYP21A2 RTP4 SCARF1 MAP2K6 TM4SF4 RAG1 BDKRB1 EMID1 NAALADL1 DGCR6L ALDH5A1 IFNA16 SLC25A23 TAS2R4 PVALB INPP5D SCN7A HTR1E FBXO24 C5AR2 HHLA1 MXD3 FRAS1 EPHX2 SERPINB13 CD248 PTPRU PDE6B ELMO1 LGALS7 SYNDIG1 GABRA4 KRT13 TNNI3 DENND1C PBX1 SLC3A1 FGFR3 PAQR6 C19orf73 CACNA1I IL5RA VAX2 MXRA8 SAYSD1 ERAP2 VAV3 GADD45G RARRES2 PCSK2 CALCB ZNF343 KRT4 RIMS1 ENTREP1 GP6 NSUN6 IFI44L CDH12 SOBP PLBD1 CRABP2 COL19A1 RYR1 GLS2 TNFSF10 CALML5 HRK RUNDC3B THNSL2 DRC9 LY6D YPEL1 TRIM48 TBR1 GPRC5B MTHFR GDNF SOX11 TRPM2 ART1 CLDN8 NOS1 BRDT COBL TBKBP1 SIDT1 BBOX1 GP1BB TTLL1 PGGHG PARP3 CDH16 CCDC121 IGFBP2 HTR1B COL2A1 SERPINA10

Column: 41525_2021_248_MOESM5_ESM.xlsx-KRAS_600_LUNG_BREAST_UP_V1_DN-Gene_name
Caption: sets comprised of up- or down-regulated genes in Cluster 2, Cluster 3, and Cluster **4**  Supplementary Data 4
Genes (192): CPB1 BDKRB1 RBM17 TNNI3 NOX5 CDH16 TTLL1 KRT16 MXRA8 THNSL2 MAP2K6 KRT1 DGCR6L SIDT1 SERPINB3 MXD3 WHRN AKAP6 TGM1 IL5RA SOX11 GABRA4 GADD45G HTR1E TYRP1 ELMO1 CALCB OLFML2A RARRES2 SLC6A9 RIMS1 MTNAP1 NINJ1 KCNMB1 DPYS PGGHG COL5A2 RAMP3 NCR3 CYP21A2 ADGRE1 SLC3A1 IFNA16 EPHX2 NAALADL1 RYR1 CIITA PDE3A PCSK2 TSBP1 TMT1A ENTREP1 APOB TBR1 NYNRIN COL19A1 PARP3 KCNMB2 SAYSD1 CRYAB MYH7 DTX2 NPY4R PROC ALOX12B CD6 PBX1 CXCL14 HHLA1 PCDHB1 MTHFR EPB41L4A NSUN6 DRC9 YPEL1 IL12RB2 FBXO24 CALML5 KRT4 PLXND1 MMP28 SCN7A PLBD1 SERPINB13 ART1 GAMT TSHB ANKRD1 ADD2 CLCA2 IFI44L HRK VAV3 LGALS9 MMP27 PROM1 PAQR6 HTR1B HCN2 CLDN16 CD248 NOS1 GP1BB CLDN8 TRIM48 FRAS1 VPS50 PTPRU ATP6V1B1 MAST3 CD36 GP6 FGFR3 ACKR3 P2RX1 SCN10A PIK3C2B MEGF8 TRMT9B PRDM12 PTGFR VAX2 TM4SF4 KRT13 NTF3 S100A7 DENND1C GDNF TRIM9 FGF1 CRABP2 KRT38 IGFBP2 SLC12A3 RAG1 SOBP IVL KIF25 GLS2 ADAMTS20 ERAP2 PVALB TNFSF10 SCARF1 COBL EMID1 AKR1B10 GPRC5B PDE6B CDH12 ALDH5A1 GLYAT SPAG11A SERPINA10 LY6D UGT2A3 LGALS7 SLC30A3 S100A12 SLC25A23 APC2 H3C1 C19orf73 INPP5D DTNB DPT TBKBP1 CXCR1 CALML3 FLT1 RUNDC3B C5AR2 BBOX1 RTP4 TRPM2 MYL9 DEFB1 CCDC121 COL2A1 IFT140 CACNA1I BRDT CNTLN SPTBN2 MAML3 SYNDIG1 NEIL1 TAS2R4 AMBN UPK3B ZNF343 GALNT8

Column: 41525_2021_248_MOESM5_ESM.xlsx-MTOR_UP_N4_V1_DN-Ensemble_gene_ID
Caption: sets comprised of up- or down-regulated genes in Cluster 2, Cluster 3, and Cluster **4**  Supplementary Data 4
Genes (173): BTG2 TRAT1 FRAT2 MRE11 CEP295 IKZF2 SYNE2 PTPRCAP SMPD3 EOGT ZNF180 FBXL4 ING4 MXD4 GIMAP6 ZNF443 SLC41A3 ZBTB20 ZNF34 ST8SIA4 BRWD1 CEP68 MAML1 VEZF1 H2AC6 DCAF16 TMEM80 PLCL1 TM7SF3 HHAT KAT2B TFPI EPM2A PCNX2 HBP1 EVI2A MPHOSPH8 FRAT1 MARCHF8 MARF1 GCC2 ZNF394 SRGAP2 ZNF14 GALNT7 CD1C ANXA5 C1orf56 CARF RCOR3 MTCL2 ZFTA LONP2 ZNF268 EFHC1 CBFA2T3 ERAP1 TXNIP RYR2 PBXIP1 CCNG2 DNTT CCDC28A TNRC6B ZBTB16 FOLR1 RNF44 ZXDC GPA33 MSANTD2 MNT GALNT6 TMEM250 XYLT1 ANGEL2 CUX1 SLC2A11 HSPBAP1 BBS1 POLH MME KMT5B ZBED8 ZNF124 KRABD4 ACTR8 SENP6 CCNE1 CD52 REL ADPRM CD1A CLN5 MIS18BP1 FAIM H1-0 ARID5B ZSCAN26 BIN2 STMN3 HOXA7 TRMT1L PDCD4 SPATS2 NFE2 DMXL1 BCKDHA ADORA2A ANKRD36B TRIM23 CBX7 SCN3A RAG2 CHIC2 TPP1 CRBN TPM2 WDR45 CLK4 BAALC VNN2 RAD51B RPS28 YPEL5 H3C10 ATP6V1G2 BRIP1 SENP7 SLC23A2 IFT140 HES1 ELF2 CAMK2N1 IGBP1 SLC35D1 ST18 ZNF682 TRIOBP SOS2 CD1B S1PR1 ECHDC2 ELAC1 H2BC12 LRRC37A PCMTD2 CLK1 TMEM260 TRA2A HSD17B11 LZTFL1 MEPCE BCOR EVI2B CYP2E1 H2AC17 ZNF711 LTB CEP135 CD1E PNRC1 SYF2 FBLN5 ATF1 DACH1 ZNF544 ZNF277 RAG1 GARRE1 SPRY1 FAM13B NR1D2 ATF7IP

Column: 41525_2021_248_MOESM5_ESM.xlsx-MTOR_UP_N4_V1_DN-Gene_name
Caption: sets comprised of up- or down-regulated genes in Cluster 2, Cluster 3, and Cluster **4**  Supplementary Data 4
Genes (174): ARID5B SCN3A H2AC6 PLCL1 ECHDC2 PNRC1 ADORA2A CCNE1 REL DCAF16 TMEM260 EPM2A HSD17B11 MARCHF8 CEP68 PDCD4 GARRE1 ATF7IP ZNF14 XYLT1 YPEL5 ACTR8 SYNE2 TMEM80 EVI2B ZNF117 TRMT1L WDR45 CUX1 SPATS2 CD1C RCOR3 SENP6 ANGEL2 H2BC12 FBLN5 ST18 CCDC28A CD1A CAMK2N1 CYP2E1 TXNIP CCNG2 ZNF124 ADPRM CLK1 ZNF34 ZNF544 TFPI GIMAP6 ZNF443 CBFA2T3 MNT ELAC1 MXD4 BRWD1 MSANTD2 DMXL1 PCNX2 CD1E ATF1 MAML1 BAALC RAG2 TNRC6B TRIOBP NR1D2 FOLR1 GPA33 S1PR1 ZNF682 TM7SF3 FBXL4 VNN2 ZXDC PCMTD2 TRAT1 LONP2 H3C10 RYR2 RPS28 HSPBAP1 SLC35D1 TMEM250 ATP6V1G2 HBP1 TPM2 MARF1 MIS18BP1 ZBTB16 PBXIP1 CBX7 CD1B EFHC1 RAG1 ZNF277 CARF MTCL2 HOXA7 STMN3 HHAT BCKDHA CEP295 LRRC37A ZBED8 KAT2B SYF2 NFE2 ZNF711 FRAT1 FAM13B GALNT6 MEPCE ST8SIA4 ZNF180 KMT5B IFT140 H1-0 MPHOSPH8 CLK4 BBS1 IKZF2 MRE11 ZBTB20 LTB EOGT DACH1 ELF2 POLH SLC41A3 BCOR RAD51B IGBP1 CD52 VEZF1 ZNF268 GCC2 SRGAP2 FAIM ERAP1 ZSCAN26 CHIC2 CLN5 BIN2 ZNF394 H2AC17 SLC2A11 RNF44 TRIM23 SENP7 FRAT2 PTPRCAP EVI2A HES1 ANKRD36B LZTFL1 CEP135 BTG2 MME ING4 ZFTA BRIP1 SMPD3 DNTT TRA2A GALNT7 SLC23A2 SPRY1 CRBN KRABD4 SOS2 C1orf56 ANXA5 TPP1

Column: 41525_2021_248_MOESM5_ESM.xlsx-VEGF_A_UP_V1_UP-Ensemble_gene_ID; 41525_2021_248_MOESM5_ESM.xlsx-VEGF_A_UP_V1_UP-Gene_name
Caption: sets comprised of up- or down-regulated genes in Cluster 2, Cluster 3, and Cluster **4**  Supplementary Data 4
Genes (192): NEDD9 TNFSF12 DYRK1B ITM2A CD19 RFPL1 KCNMB1 ITGB4 SMG6 TRAF1 FCGR2B PPP6R2 ALDOB CAMP PLTP OPRD1 LCAT SHH MERTK GUCY2D RGS3 ME3 OVOL1 TCEA2 ZNRF4 CD5 RELB LHX2 OPTN DDIT3 ENPP2 CCS NFKB2 HSD11B2 ETV2 IRS2 PTPRJ KIAA0930 LTB CLIP3 SLC12A2 APOBEC3G ZC3H7B KCNC3 AKAP3 CD79A FKBP6 SDC4 CCL2 TRAF5 MN1 NFKBIE ENTREP1 CRYGD JCAD EMILIN1 TXNIP ICAM1 KMT2D PPFIA4 GABRA5 HS3ST1 TUB ABCB10 PKD1 LONP2 LYRM9 PTPRC IRF5 MIA RMND5B MTSS1 MYL9 IL32 COL11A2 P2RX4 TNS2 FMO5 SHC2 SEMA5A DDIT4 RFNG DUSP8 HMCES PLA2G4C CALCOCO1 RAB40AL PYY HTT MYO1A CRYGC GRIK2 COLQ ARC MMP2 TNNC2 GDF11 CABP1 PPL CACNB1 SPINK2 HLA-DMA KATNIP SERPINA3 UBA7 CIC RBMX2 SLC22A2 MTMR11 ENO2 FGA NAT8 NINJ1 MGAT5 EVX1 ENO3 DCX MYO1F HSD17B8 CFAP410 UBE2L6 IFT140 PER2 ECM1 ISG20 CCL7 DSG2 DTX4 PSMB8 SPOCK3 DBH ZCCHC24 FBP2 HOXB5 RHBDD3 LY6E TKTL1 AKR1B10 TAGLN CCDC57 IRF9 PHLDA1 TMEM8B NKG7 TLL2 HTR2A TCL1A KANK3 GLI1 PTGFR ABCA4 CXCL11 IQCK ZNF205 FEV FMO4 MATN2 DLG2 CHRNA1 CORO2B CCDC22 ATF3 INPP5J ID2 AKAP5 AMOT NCF2 DENND3 TM7SF2 ADARB1 ZNF76 ABHD3 BMP8A OR7E24 PAX1 CPA1 CLIP2 ETFB CSHL1 ITIH4 THY1 CLCN6 TP53I11 SUPT6H PIN4 FPGS HDAC5 ADORA2A ARL4C EPHX1 LMOD1 SH3BP2

Column: 41525_2021_248_MOESM5_ESM.xlsx-KRAS_600_UP_V1_DN-Ensemble_gene_ID
Caption: sets comprised of up- or down-regulated genes in Cluster 2, Cluster 3, and Cluster **4**  Supplementary Data 4
Genes (271): ZNF750 THNSL2 CA5B PNMT MATN2 MAPRE3 CNTFR PLAAT1 AKR1B10 NAALADL1 CADM4 PRTN3 EPHB6 TRH RASAL1 SIT1 BBC3 SLAMF1 DLX6 SMPDL3B PTPRCAP LGALS7 MYL9 ACKR3 KLF3 NCR3 CEACAM5 DBF4B TGFB2 TEX15 HSPB8 HOXC8 RTP4 IL5 CIITA ATP6V1B1 CBL HAAO HRH3 DSG1 CT55 CHRM2 APBB3 GKN1 IFNA17 IFNA16 CD207 YOD1 NOS1 KIF25 KRT13 CLCA2 DSG3 FOLR2 CLIC3 CCDC102B C22orf31 SLC6A14 CALML3 CACNA1I SPRR3 KRT4 MX2 PYHIN1 AQP6 KRT38 MLANA PDE11A SPRR1A EDN2 PCDHB1 DTX2 CRABP2 SCGB1A1 TUBAL3 APOB KLK12 KLF8 EPHB3 SPRR1B IMPA2 FGF4 TRIM48 SPATA6 THRB NEU3 DTNB BST2 SPTBN2 ACTG2 PIP5K1C TGM1 IFNA5 HYAL4 TTLL1 KCNMB2 TM4SF4 PDE6B TAS2R4 C1QL1 HLA-DOA SOX11 EDN1 ANKRD1 CST4 DLK2 FOXI1 LGALS9 NR1I3 XAF1 CNGB1 CD300A ART1 ATP2A3 IVL PRODH CD40LG COBL SLC9A7 VAV3 TNFRSF13B NTF3 MXRA8 ABCB1 ZBP1 CGREF1 RUNDC3B PPFIA3 BLNK NYNRIN VGLL3 NINJ1 P2RX1 MTSS2 OLFML2A CTAG2 SERPING1 VILL MAP2K6 IL19 GBP1 DPT EPHX2 H3C1 APOL3 COLEC10 MXD3 PGLYRP1 HOXB8 PSORS1C1 NR0B2 HTR1D CKM SLC22A11 IFI44L DDX51 CTSW RBIS RYR2 KRT31 GP2 GNRH2 SLC29A3 ARHGAP28 PLBD1 MYOM2 C8A GPR52 CAMK1D DENND1C TREM2 WHRN TAGLN SYNPO CYP2C18 LFNG MUC5AC YBX2 CNR2 DPYS ENPP1 SLC30A4 GPR173 CSDC2 CRYGD GRM2 FGFR3 SLC5A2 S100A7 CSPG4 CHRNG LYPD3 SDS CDH16 MAGIX SLC3A1 COL2A1 MTNR1A PCYT1B ZNF154 PRRG4 TMEM8B CD36 NPC1L1 MCHR1 CATSPERB CYP2C19 PIK3C2B NRXN3 KCNQ3 KLK7 FCGBP CCDC33 CXCL14 GADD45G TNFSF10 MX1 CALCB SERPINB13 PTPRU UGT2A3 SLC6A3 ABCB11 LY6D EDAR BCL11B CD248 TRPM2 FGGY ABCG4 PCDHGB6 PTPRH THBD ZBTB16 CCR8 OAS1 WNT16 CLDN8 MAML3 FETUB TNNI3 SCN10A KRT17 UGT2B17 AMBN ADRA2B KCNMB1 KRT1 BRDT RRAD PODNL1 CALML5 PROP1 FRAS1 HTR1B KRT16 PROC ADAMTS9 MAST3 PLEKHH3 SIDT1 NKX6-1 SCN7A ARHGEF38 C5AR2 EDIL3 LRRC31 RAMP3 NOX3 SCGN KCNE1
